Gene lists read by software from the paper's tables and supplementary files (Rummagene). Names were converted to human gene symbols, whatever the organism studied; row order is not kept.

Genes (5): AADACL2, CDH3, ETV4, KRT24, OTOP2
Column: peerj-09-10576-s002.docx-2-Gene; peerj-09-10576-s002.docx-3-Gene_symbol
Caption: by permutating the value of the normal distribution generated. All empirical sizes shown in **Table S1**  Tables S1-S5  Click here for additional data file

Paper: PMC7796663
